Paper: PMC11739086
Source: Rummagene, which extracts columns of genes from supplementary tables. Genes are given as human symbols even where the study used another organism, and not in the table's order.

Column: DataSheet1.docx-0-GENE
Genes (8): ACTB, ARG1, CD163, CD274, DBH, DDC, IL6, VEGFA
